Paper: PMC11616159 (part 7 of 8)
Source: Rummagene, which extracts columns of genes from supplementary tables. Genes are given as human symbols even where the study used another organism, and not in the table's order.

Column: 13073_2024_1392_MOESM1_ESM.xlsx-Table_S1-Unnamed_27
Genes (2175): AAMP, AARS1, AARS2, AASDHPPT, AATF, ABCB7, ABCE1, ABCF1, ABT1, ACAD9, ACIN1, ACO2, ACTB, ACTL6A, ACTR10, ACTR1A, ACTR2, ACTR3, ACTR6, ACTR8, ACVR2A, ADAR, ADAT2, ADSL, ADSS2, AEBP2, AFF4, AFG2A, AFG2B, AFG3L2, AGPAT5, AHCTF1, AHCY, AIFM1, AIRIM, AK2, AKAP8L, AKIRIN2, AKT3, ALDOA, ALG1, ALG11, ALG13, ALG14, ALG2, ALG8, ALKBH8, ALMS1, ALYREF, AMD1, ANAPC1, ANAPC10, ANAPC11, ANAPC13, ANAPC15, ANAPC4, ANAPC5, ANKHD1, ANKLE2, ANKRD17, ANLN, AP2S1, APC, APEX1, APEX2, API5, APOLD1, AQR, ARC, ARCN1, ARF1, ARF3, ARGLU1, ARHGEF12, ARHGEF26, ARL2, ARL6IP1, ARMC7, ARMC8, ARPC2, ARPC3, ARPC4, ASCC3, ASH2L, ASNSD1, ASPM, ATAD5, ATF4, ATIC, ATL2, ATP13A1, ATP1A1, ATP2A2, ATP5F1A, ATP5F1B, ATP5F1C, ATP5F1E, ATP5MF, ATP5MG, ATP5MJ, ATP5PB, ATP5PD, ATP5PF, ATP5PO, ATP6AP1, ATP6AP2, ATP6V0B, ATP6V0C, ATP6V0D1, ATP6V1A, ATP6V1B2, ATP6V1D, ATP6V1E1, ATP6V1F, ATP6V1G1, ATPAF2, ATR, ATRIP, ATRX, ATXN10, AURKA, AURKB, AZIN1, B4GALT5, BANF1, BANP, BAP1, BARD1, BCAR1, BCAS2, BCCIP, BCL2, BCL2L1, BCLAF1, BCS1L, BDP1, BECN1, BET1, BHLHE22, BIRC5, BLM, BLOC1S3, BMS1, BNIP1, BOD1L1, BOP1, BORA, BPTF, BRCA1, BRCA2, BRD4, BRD8, BRF1, BRF2, BRIP1, BRIX1, BTAF1, BTF3, BUB1, BUB1B, BUB3, BUD13, BUD23, BUD31, BYSL, C18orf21, C19orf53, C1D, C1QBP, C2CD3, C5orf34, C9orf78, CAB39, CABIN1, CACTIN, CAD, CALM2, CAMLG, CAP1, CAPNS1, CAPZB, CARNMT1, CARS1, CARS2, CASC3, CBLL1, CCAR1, CCDC174, CCDC47, CCDC59, CCDC86, CCNA2, CCNC, CCND2, CCNF, CCNH, CCNK, CCNL1, CCP110, CCT2, CCT3, CCT4, CCT5, CCT6A, CCT7, CCT8, CDC123, CDC16, CDC20, CDC23, CDC26, CDC27, CDC37, CDC40, CDC42, CDC45, CDC5L, CDC6, CDC7, CDC73, CDCA5, CDIN1, CDIPT, CDK1, CDK12, CDK2, CDK4, CDK5RAP2, CDK6, CDK7, CDK9, CDKN2AIP, CDKN3, CDT1, CEBPD, CEBPZ, CELF1, CENATAC, CENPA, CENPC, CENPF, CENPH, CENPL, CENPM, CENPN, CENPQ, CENPW, CEP135, CEP152, CEP192, CEP295, CEP350, CEP41, CEP43, CEP44, CEP55, CEP57, CEP63, CEP85, CEP97, CFAP20, CFAP298, CFD, CFDP1, CHAF1A, CHAF1B, CHCHD4, CHEK1, CHERP, CHMP2A, CHMP3, CHMP4B, CHMP6, CHORDC1, CHP1, CHTF8, CHTOP, CIAO1, CIAO2B, CIAO3, CIAPIN1, CINP, CIP2A, CIRSR, CIT, CKAP2L, CKAP5, CKS1B, CLASP2, CLASRP, CLCF1, CLNS1A, CLP1, CLPB, CLSPN, CLTC, CMPK1, CMTR2, CNOT1, CNOT10, CNOT11, CNOT2, CNOT3, COA5, COASY, COG1, COG2, COG3, COG4, COG5, COG7, COG8, COPA, COPB1, COPB2, COPE, COPG1, COPS2, COPS3, COPS4, COPS5, COPS6, COPS8, COPZ1, COQ3, COQ4, COQ5, COX10, COX11, COX15, COX17, COX5B, COX6B1, COX7B, COX7C, CPAP, CPEB1, CPSF1, CPSF2, CPSF3, CPSF6, CRCP, CREBBP, CRKL, CRLS1, CRNKL1, CS, CSDE1, CSE1L, CSNK1A1, CSNK2B, CSPG5, CSTF1, CSTF2, CSTF3, CTC1, CTCF, CTDP1, CTDSPL2, CTF1, CTNNBL1, CTPS1, CTR9, CTU1, CTU2, CUL1, CUL2, CWC22, CWC25, CWF19L2, CYCS, CYTH1, DAD1, DAP3, DARS1, DARS2, DBR1, DCAF13, DCAF7, DCP2, DCPS, DCTN1, DCTN2, DCTN3, DCTN4, DCTN5, DCTN6, DDB1, DDIT3, DDOST, DDX10, DDX11, DDX18, DDX19A, DDX20, DDX21, DDX23, DDX24, DDX27, DDX39A, DDX39B, DDX3X, DDX46, DDX47, DDX49, DDX51, DDX52, DDX54, DDX55, DDX56, DDX59, DDX6, DENR, DEPDC1B, DGCR8, DHDDS, DHFR, DHPS, DHX15, DHX16, DHX33, DHX35, DHX36, DHX38, DHX8, DHX9, DIAPH2, DIDO1, DIMT1, DIS3, DKC1, DLD, DLG5, DLGAP5, DLST, DMAP1, DNAAF10, DNAAF2, DNAJA1, DNAJA3, DNAJB9, DNAJC11, DNAJC17, DNAJC19, DNAJC2, DNAJC7, DNAJC8, DNAJC9, DNM1L, DNM2, DNMT1, DNTTIP2, DOCK1, DOHH, DONSON, DPH5, DPY30, DR1, DRG1, DSCC1, DSN1, DTL, DTYMK, DUT, DYNC1H1, DYNC1I2, DYNLL1, DYNLRB1, DYRK1A, E4F1, EAF1, EAPP, EBNA1BP2, ECD, ECT2, EDC4, EED, EEF1A1, EEF1G, EEF2, EEFSEC, EFNA5, EFTUD2, EHMT1, EIF1, EIF1AD, EIF1AX, EIF2B1, EIF2B2, EIF2B3, EIF2B4, EIF2B5, EIF2S1, EIF2S2, EIF2S3, EIF3A, EIF3B, EIF3D, EIF3E, EIF3G, EIF3H, EIF3I, EIF3J, EIF3K, EIF3L, EIF3M, EIF4A1, EIF4A2, EIF4A3, EIF4B, EIF4E, EIF4G1, EIF4G2, EIF5, EIF5A, EIF5B, EIF6, ELAC2, ELL, ELMO2, ELOA, ELOB, ELOC, ELOVL5, ELP1, ELP2, ELP3, ELP4, ELP5, ELP6, EMC3, EMC4, EMC7, ENO1, ENY2, EPN3, EPRS1, ERAL1, ERCC2, ERCC3, ERCC4, ERH, ESCO2, ESF1, ESRP2, ESS2, ETAA1, ETF1, EWSR1, EXOC1, EXOC2, EXOC4, EXOC5, EXOC7, EXOSC1, EXOSC10, EXOSC2, EXOSC3, EXOSC4, EXOSC5, EXOSC7, EXOSC8, EXOSC9, EZH2, FAF2, FAM133B, FAM204A, FAM32A, FAM50A, FANCB, FANCC, FANCD2, FANCL, FANCM, FAR1, FARS2, FARSA, FARSB, FASTKD4, FAU, FBL, FBXO11, FBXO5, FCF1, FDFT1, FDPS, FDX2, FDXR, FEN1, FERMT2, FGFR1, FGFR1OP2, FGFR2, FH, FIP1L1, FIS1, FJX1, FLII, FNBP4, FNTA, FNTB, FOXP1, FSAF1, FTSJ1, FTSJ3, FUBP1, FUS, FUT4, FXN, FZD2, G3BP1, G3BP2, GAB2, GABPA, GABPB1, GADD45GIP1, GAPDH, GAR1, GARS1, GART, GATB, GATC, GBF1, GCN1, GEMIN2, GEMIN4, GEMIN5, GEMIN7, GEMIN8, GET1, GET4, GFER, GFM1, GGPS1, GINS1, GINS2, GINS3, GLE1, GLRX3, GLRX5, GMNN, GMPS, GNB1, GNB1L, GNL2, GNL3, GNL3L, GOLT1B, GON4L, GOSR2, GPATCH1, GPATCH4, GPBP1, GPKOW, GPN1, GPN2, GPN3, GRB2, GRPEL1, GRSF1, GRWD1, GSPT1, GTF2A1, GTF2A2, GTF2B, GTF2E1, GTF2E2, GTF2F1, GTF2F2, GTF2H1, GTF2H3, GTF3A, GTF3C1, GTF3C3, GTF3C4, GTF3C5, GTF3C6, GTPBP10, GTPBP4, GTPBP8, GUK1, H2AZ1, HAND2, HARS1, HARS2, HAUS1, HAUS2, HAUS3, HAUS4, HAUS5, HAUS6, HAUS7, HAUS8, HBS1L, HCFC1, HDAC9, HEATR1, HEATR3, HELQ, HEMK2, HINFP, HIRA, HJURP, HK2, HMGCR, HMGCS1, HNRNPA1, HNRNPA2B1, HNRNPC, HNRNPF, HNRNPH1, HNRNPK, HNRNPL, HNRNPM, HNRNPU, HSCB, HSD17B10, HSD17B12, HSP90AB1, HSP90B1, HSPA14, HSPA5, HSPA8, HSPA9, HSPD1, HSPE1, HSPH1, HTATSF1, HUS1, HYLS1, IARS1, ICE1, ICE2, IDI1, IER3IP1, IGBP1, IK, IL17RE, ILF2, ILF3, ILK, IMMT, IMP4, IMPDH2, INCENP, ING1, ING3, INO80, INO80C, INSIG1, INTS10, INTS11, INTS12, INTS13, INTS15, INTS2, INTS3, INTS4, INTS5, INTS6, INTS7, INTS8, INTS9, IPO11, IPO7, IPO9, IPPK, ISCA1, ISCA2, ISCU, ISG20L2, ISY1, ITGAV, ITGB1, ITGB5, IWS1, JMJD6, KANSL1, KANSL2, KANSL3, KARS1, KAT14, KAT5, KAT7, KAT8, KBTBD2, KCMF1, KDM2A, KDM3B, KDM6A, KDM8, KGD4, KIF11, KIF14, KIF18A, KIF20A, KIF2C, KIF4A, KIFC1, KIN, KIT, KLF16, KLF5, KMT2C, KNL1, KNSTRN, KPNA2, KPNA3, KPNA4, KPNA6, KPNB1, KRI1, KRR1, LAGE3, LAMTOR1, LAMTOR2, LAMTOR5, LARP4, LARS1, LARS2, LAS1L, LDLR, LEMD2, LENG1, LENG8, LENG9, LEO1, LETM1, LIAS, LIG1, LIN28B, LIN52, LIN54, LIN9, LONP1, LRP6, LRPPRC, LRR1, LRRC41, LRRFIP1, LSG1, LSM10, LSM11, LSM2, LSM3, LSM4, LSM5, LSM6, LTO1, LTV1, LUC7L3, LYRM4, MAD2L1, MAEA, MAGOH, MAGOHB, MAK16, MALSU1, MAP2K6, MAP3K4, MAPK14, MAPKAP1, MARCHF5, MARF1, MARS1, MASTL, MAT2A, MATR3, MAU2, MAX, MBIP, MBNL1, MCL1, MCM10, MCM2, MCM3, MCM4, MCM5, MCM6, MCM7, MCMBP, MCPH1, MCRS1, MCTS1, MDC1, MDM4, MDN1, MED1, MED10, MED12, MED13, MED13L, MED14, MED15, MED17, MED18, MED19, MED20, MED21, MED22, MED23, MED26, MED27, MED28, MED29, MED30, MED31, MED4, MED6, MED7, MED8, MED9, MEMO1, MEPCE, MERTK, METAP1, METAP2, METTL1, METTL14, METTL16, METTL17, METTL3, METTL4, MFAP1, MFN2, MICOS10, MICU1, MIMS1, MIPEP, MIS12, MIS18A, MIS18BP1, MMS19, MMS22L, MNAT1, MND1, MOB4, MORF4L1, MPDU1, MPHOSPH10, MPHOSPH6, MPRIP, MRE11, MRM3, MRPL1, MRPL10, MRPL11, MRPL12, MRPL13, MRPL15, MRPL16, MRPL17, MRPL18, MRPL19, MRPL2, MRPL20, MRPL21, MRPL22, MRPL23, MRPL24, MRPL27, MRPL3, MRPL32, MRPL33, MRPL34, MRPL35, MRPL37, MRPL38, MRPL39, MRPL4, MRPL40, MRPL42, MRPL44, MRPL45, MRPL47, MRPL48, MRPL49, MRPL50, MRPL51, MRPL52, MRPL54, MRPL58, MRPL9, MRPS10, MRPS12, MRPS14, MRPS15, MRPS16, MRPS17, MRPS18A, MRPS18B, MRPS18C, MRPS23, MRPS24, MRPS25, MRPS27, MRPS28, MRPS30, MRPS31, MRPS33, MRPS35, MRPS5, MRPS6, MRPS7, MRPS9, MRRF, MRTO4, MSL1, MSL2, MSMO1, MTBP, MTERF3, MTERF4, MTG1, MTG2, MTHFD1, MTOR, MTPAP, MTREX, MTRFR, MTX2, MVD, MYBBP1A, MYBL2, MYL5, MYO10, MZT1, NAA10, NAA15, NAA20, NAA25, NAA30, NAA38, NAA50, NACA, NAE1, NAF1, NAP1L1, NAPA, NAPG, NARS1, NARS2, NASP, NAT10, NBAS, NBN, NCAPD2, NCAPG, NCAPG2, NCAPH, NCBP1, NCBP2, NCKAP1, NCOA1, NCOA2, NCOA6, NDC1, NDC80, NDST1, NDUFA1, NDUFA6, NDUFA8, NDUFA9, NDUFAB1, NDUFAF7, NDUFB11, NDUFB4, NDUFB5, NDUFB6, NDUFB7, NDUFC2, NDUFS1, NDUFS3, NDUFS5, NDUFV2, NEDD1, NEDD8, NEDD9, NELFA, NELFB, NELFE, NF2, NFAT5, NFE2L2, NFS1, NFU1, NFYA, NFYB, NFYC, NGDN, NGRN, NHLRC2, NHP2, NIFK, NIP7, NIPBL, NKAP, NKAPD1, NLE1, NMD3, NMNAT1, NOB1, NOC3L, NOC4L, NOL10, NOL11, NOL12, NOL6, NOL7, NOL8, NOL9, NOLC1, NOM1, NONO, NOP10, NOP14, NOP16, NOP2, NOP53, NOP56, NOP58, NOP9, NOPCHAP1, NOX1, NPAT, NPLOC4, NPM1, NR2C2AP, NRBP1, NRDE2, NRF1, NRL, NRTN, NSA2, NSF, NSL1, NSMCE1, NSMCE2, NSMCE4A, NSRP1, NSUN4, NTN3, NUBP1, NUBP2, NUBPL, NUCLEOLIN, NUDC, NUDCD3, NUDT21, NUF2, NUFIP1, NUFIP2, NUP107, NUP133, NUP153, NUP155, NUP160, NUP188, NUP205, NUP214, NUP35, NUP42, NUP43, NUP50, NUP54, NUP58, NUP85, NUP88, NUP93, NUP98, NUS1, NUSAP1, NUTF2, NVL, ODC1, OGA, OGDH, OGT, OIP5, OPA1, ORC1, ORC2, ORC3, ORC4, ORC5, ORC6, OSBP, OSGEP, OSTC, OTX2, OXA1L, PA2G4, PABPC1, PABPN1, PAF1, PAFAH1B1, PAICS, PAK1IP1, PALB2, PAM16, PAN3, PAPOLG, PARL, PARN, PARS2, PARVB, PAXBP1, PAXIP1, PCBP2, PCF11, PCID2, PCM1, PCNA, PCNP, PCNT, PCYT1A, PDAP1, PDCD11, PDCD2, PDCD6IP, PDCL, PDGFRA, PDPK1, PDRG1, PDS5A, PDSS1, PDSS2, PES1, PET117, PFAS, PFDN1, PFDN2, PFDN5, PFDN6, PGAM1, PGD, PGGT1B, PGK1, PGM3, PGS1, PHAX, PHB1, PHF20, PHF21A, PHF23, PHF5A, PIGH, PIGK, PIGS, PIGT, PIGU, PIK3C3, PIK3CA, PIK3CD, PIK3R4, PINX1, PKN2, PLCL2, PLIN1, PLK1, PLK4, PLRG1, PMF1, PMM2, PMPCA, PMPCB, PMVK, PNISR, PNN, PNO1, PNPT1, PNRC2, POC1A, POLA1, POLA2, POLD1, POLD2, POLD3, POLE, POLE2, POLE3, POLE4, POLG2, POLR1A, POLR1B, POLR1C, POLR1E, POLR1F, POLR1G, POLR1H, POLR2A, POLR2B, POLR2C, POLR2D, POLR2E, POLR2F, POLR2G, POLR2I, POLR2K, POLR2L, POLR3A, POLR3B, POLR3C, POLR3D, POLR3E, POLR3F, POLR3H, POLR3K, POMP, POP1, POP4, POP7, PPA1, PPA2, PPAN, PPARG, PPAT, PPIE, PPIH, PPIL1, PPIL2, PPIL4, PPME1, PPP1CB, PPP1CC, PPP1R10, PPP1R11, PPP1R12A, PPP1R15B, PPP1R2, PPP1R27, PPP1R7, PPP1R8, PPP2CA, PPP2R1A, PPP2R2A, PPP2R3C, PPP4C, PPP4R1, PPP6C, PPRC1, PPWD1, PRC1, PRCC, PRDM10, PRDM12, PRDM4, PREB, PRELID1, PRELID3B, PRIM1, PRKRA, PRKRIP1, PRMT1, PRMT5, PRORP, PRP4K, PRPF18, PRPF19, PRPF3, PRPF31, PRPF38A, PRPF38B, PRPF39, PRPF4, PRPF40A, PRPF6, PRPF8, PRRC2C, PSMA1, PSMA2, PSMA3, PSMA5, PSMA7, PSMB1, PSMB2, PSMB3, PSMB4, PSMB5, PSMB6, PSMB7, PSMC1, PSMC3, PSMC3IP, PSMC4, PSMC5, PSMC6, PSMD1, PSMD11, PSMD12, PSMD13, PSMD14, PSMD2, PSMD3, PSMD4, PSMD6, PSMD7, PSMD8, PSMF1, PSMG1, PSMG2, PSMG4, PSTK, PTAR1, PTCD3, PTDSS1, PTK2, PTMA, PTP4A1, PTPA, PTPMT1, PTTG1, PUF60, PUM1, PUM2, PUM3, PWP1, PWP2, PXN, PYM1, PYROXD1, QRSL1, RAB18, RABGGTA, RABGGTB, RAC1, RACGAP1, RACK1, RAD1, RAD17, RAD21, RAD23B, RAD50, RAD51, RAD51AP1, RAD51B, RAD51C, RAD51D, RAE1, RAN, RANBP1, RANBP2, RANBP3, RANBP9, RANGAP1, RAPGEF1, RAPGEF6, RARS1, RARS2, RASSF8, RBBP4, RBBP5, RBBP6, RBBP8, RBIS, RBM10, RBM12, RBM14, RBM17, RBM19, RBM22, RBM25, RBM28, RBM33, RBM39, RBM42, RBM48, RBM5, RBMX, RBMX2, RBPJ, RBX1, RCC1, RCC1L, RCL1, REV1, REV3L, REXO2, RFC1, RFC2, RFC3, RFC4, RFC5, RFT1, RFWD3, RGS9BP, RHEB, RHOA, RHOH, RICTOR, RIF1, RINT1, RIOK1, RIOK2, RLF, RMI1, RMND1, RMP64, RNASEH2A, RNASEH2B, RNF168, RNF20, RNF4, RNF40, RNF8, RNGTT, RNMT, RNPC3, RNPS1, ROMO1, RPA1, RPA2, RPAIN, RPAP1, RPAP3, RPE, RPF1, RPF2, RPIA, RPL10A, RPL11, RPL12, RPL13, RPL13A, RPL14, RPL15, RPL17, RPL18, RPL18A, RPL19, RPL21, RPL22, RPL22L1, RPL23, RPL23A, RPL24, RPL26, RPL27, RPL27A, RPL28, RPL29, RPL3, RPL30, RPL31, RPL32, RPL34, RPL35, RPL36, RPL37, RPL37A, RPL38, RPL39, RPL4, RPL41, RPL5, RPL6, RPL7, RPL7A, RPL7L1, RPL8, RPL9, RPLP0, RPLP1, RPLP2, RPN1, RPN2, RPP14, RPP21, RPP30, RPP38, RPP40, RPRD1A, RPRD1B, RPRD2, RPS10, RPS11, RPS12, RPS13, RPS14, RPS15, RPS15A, RPS16, RPS18, RPS19, RPS19BP1, RPS2, RPS20, RPS21, RPS23, RPS24, RPS25, RPS26, RPS27, RPS27A, RPS28, RPS29, RPS3, RPS3A, RPS4X, RPS6, RPS6KB1, RPS7, RPS8, RPS9, RPSA, RPTOR, RPUSD3, RPUSD4, RRAS2, RREB1, RRM1, RRM2, RRN3, RRP1, RRP12, RRP15, RRP36, RRP7A, RRP9, RSL1D1, RSL24D1, RSRC2, RTCB, RTEL1, RTF1, RTF2, RTRAF, RTTN, RUVBL1, RUVBL2, S1PR1, SACM1L, SAE1, SAFB, SAMD4B, SAMM50, SAP130, SAP18, SAP30BP, SARNP, SARS1, SARS2, SART1, SART3, SASS6, SBDS, SCAF11, SCAF4, SCAMP4, SCARF1, SCD, SCFD1, SCO1, SDAD1, SDE2, SDHA, SDHAF4, SDHB, SDHC, SDHD, SEC13, SEC16A, SEC61A1, SEC61B, SEC62, SEC63, SEH1L, SEL1L, SEM1, SENP6, SEPSECS, SERBP1, SETD1A, SETD2, SF1, SF3A1, SF3A2, SF3B1, SF3B2, SF3B3, SF3B6, SFPQ, SFSWAP, SGO1, SHH, SHMT2, SHOC2, SHQ1, SIN3A, SINHCAF, SIRT1, SKA1, SKA2, SKA3, SKP1, SKP2, SLAIN2, SLBP, SLC16A1, SLC25A19, SLC25A26, SLC25A3, SLC25A5, SLC2A1, SLC30A9, SLC35B1, SLC39A10, SLC4A7, SLC6A9, SLC7A6OS, SLF2, SLIRP, SLMAP, SLU7, SLX4, SMARCA4, SMARCA5, SMARCB1, SMARCE1, SMC1A, SMC2, SMC3, SMC4, SMC5, SMC6, SMG1, SMG5, SMG6, SMG7, SMNDC1, SMU1, SNAPC1, SNAPC3, SNAPC4, SNF8, SNIP1, SNRNP200, SNRNP27, SNRNP35, SNRNP40, SNRNP48, SNRNP70, SNRPA, SNRPA1, SNRPB, SNRPB2, SNRPC, SNRPD1, SNRPD2, SNRPD3, SNRPE, SNRPF, SNRPG, SNU13, SNW1, SOD1, SOD2, SON, SP1, SP3, SPAG5, SPC24, SPC25, SPCS2, SPCS3, SPDL1, SPECC1L, SPICE1, SPIDR, SPOUT1, SPRTN, SRBD1, SRCAP, SRD5A3, SREK1, SRF, SRFBP1, SRP14, SRP19, SRP68, SRP72, SRP9, SRPRA, SRPRB, SRRD, SRRM1, SRRM2, SRRT, SRSF1, SRSF10, SRSF11, SRSF2, SRSF3, SRSF6, SRSF7, SSB, SSBP1, SSH2, SSR2, SSRP1, SSU72, STAG2, STARD7, STAU1, STEEP1, STIL, STMN1, STMP1, STRAP, STRIP1, STT3A, STT3B, STX18, STX5, SUB1, SUCO, SUDS3, SUGP1, SUGT1, SUMO2, SUOX, SUPT16H, SUPT4H1, SUPT5H, SUPT6H, SUPV3L1, SURF6, SUZ12, SYF2, SYMPK, SYS1, SZRD1, TACC3, TADA1, TADA2A, TAF1, TAF12, TAF13, TAF15, TAF1B, TAF1C, TAF1D, TAF2, TAF5, TAF6, TAF6L, TAF8, TAF9, TAMM41, TANGO6, TARDBP, TARS1, TARS2, TBC1D31, TBCA, TBCB, TBCD, TBL3, TCERG1, TCOF1, TCP1, TDP2, TECR, TEFM, TERF1, TEX10, TEX19, TFAM, TFAP2C, TFB1M, TFB2M, TFIP11, TFRC, TGIF1, TGS1, THAP1, THAP12, THAP7, THG1L, THOC1, THOC5, THOC6, THOC7, THRA, THRAP3, TIAL1, TICRR, TIMELESS, TIMM10, TIMM22, TIMM23, TIMM44, TIMM50, TIMM8B, TIMM9, TIMMDC1, TINF2, TIPRL, TKT, TLK2, TMA16, TMED10, TMED2, TMEM167A, TMEM209, TMEM238, TMEM242, TMEM258, TMEM41B, TMX2, TNKS, TNPO3, TNRC6A, TOE1, TOMM20, TOMM22, TOMM40, TOMM70, TOP1, TOP2A, TOP3A, TOPBP1, TP53RK, TPI1, TPR, TPRKB, TPT1, TPX2, TRA2B, TRAIP, TRAPPC1, TRAPPC11, TRAPPC3, TRAPPC4, TRAPPC5, TRAPPC8, TRERF1, TRIAP1, TRIM71, TRIO, TRIR, TRIT1, TRMT10C, TRMT5, TRMT6, TRMT61A, TRNAU1AP, TRNT1, TRPM7, TRRAP, TRUB2, TSC22D2, TSEN15, TSEN2, TSEN34, TSEN54, TSG101, TSLIG1, TSLIG3B, TSR1, TSR2, TTC1, TTC27, TTC4, TTF1, TTF2, TTI1, TTI2, TTK, TUBA1B, TUBA1C, TUBB, TUBD1, TUBE1, TUBG1, TUBGCP3, TUBGCP4, TUBGCP5, TUBGCP6, TUFM, TUT1, TXLNG, TXN, TXNDC17, TXNL4A, TYMS, U2AF1, U2AF2, U2SURP, UBA1, UBA2, UBA3, UBA52, UBAP1, UBAP2L, UBC, UBE2E3, UBE2H, UBE2I, UBE2L3, UBE2M, UBE2S, UBE2T, UBE3D, UBE4B, UBL5, UBR4, UBR5, UBTF, UCHL5, UFD1, UIMC1, UMPS, UNC45A, UPF1, UPF2, UQCC1, UQCC2, UQCRB, UQCRC1, UQCRC2, UQCRFS1, UQCRQ, URB1, URB2, URI1, URM1, UROD, USE1, USP1, USP10, USP36, USP37, USP39, USP5, USP9X, USPL1, UTP11, UTP14A, UTP15, UTP18, UTP20, UTP23, UTP25, UTP4, UTP6, UVRAG, UXT, VARS1, VBP1, VCL, VCP, VDAC2, VEZT, VHL, VIRMA, VMA12, VMA22, VMP1, VPS13D, VPS25, VPS29, VPS33A, VPS35, VPS36, VPS51, VPS52, VPS53, VPS72, WAC, WAPL, WARS1, WARS2, WASL, WBP11, WBP4, WDHD1, WDR12, WDR18, WDR20, WDR25, WDR3, WDR33, WDR36, WDR4, WDR43, WDR44, WDR46, WDR48, WDR5, WDR55, WDR59, WDR62, WDR70, WDR74, WDR75, WDR77, WDR82, WDR89, WEE1, WNK1, WNK3, WRAP73, WSB2, WWTR1, XAB2, XPNPEP3, XPO1, XPO5, XRCC1, XRCC2, XRCC3, XRCC6, XRN1, XRN2, YAE1, YAP1, YARS1, YARS2, YBX1, YEATS2, YEATS4, YES1, YJU2, YJU2B, YKT6, YLPM1, YME1L1, YPEL5, YRDC, YTHDC1, YWHAE, YWHAZ, YY1, ZBTB11, ZBTB17, ZBTB2, ZBTB35, ZBTB40, ZC3H11A, ZC3H13, ZC3H15, ZC3H18, ZC3H3, ZC3H4, ZC3H8, ZC3HC1, ZCCHC9, ZCRB1, ZFAND5, ZFC3H1, ZFR, ZMAT2, ZMAT5, ZMYND8, ZNF143, ZNF148, ZNF207, ZNF236, ZNF335, ZNF407, ZNF574, ZNF579, ZNF622, ZNF675, ZNF687, ZNHIT1, ZNHIT3, ZNHIT6, ZPR1, ZRANB2, ZRSR2, ZW10, ZXDB, ZZZ3

Column: 13073_2024_1392_MOESM1_ESM.xlsx-Table_S1-Unnamed_28
Genes (1428): AAAS, AADAT, AAK1, ABAT, ABHD10, ABHD14A, ABHD16A, ABHD3, ABHD5, ABI2, ABLIM3, ACAA2, ACAD10, ACAD8, ACAD9, ACOT9, ACOX1, ACOX3, ACP6, ACSL5, ACSS1, ACSS2, ACTL8, ACVR1B, ACYP1, ACYP2, ADAMTS1, ADCK5, ADD1, ADGRL4, ADIPOR1, ADISSP, ADRM1, ADSL, AFG1L, AGMAT, AGPAT1, AGPAT3, AGTRAP, AIF1, AIRIM, AK3, AKT1S1, ALAS1, ALDH1A2, ALDH1B1, ALDH3A2, ALDH4A1, ALG1, ALG10, ALG12, ALG14, ALG3, ALG5, ALG8, ALOX5AP, ALPP, AMACR, AMPD2, ANAPC13, ANTXR1, AP2A2, AP2B1, AP2S1, APBB2, APOBEC3C, APOBEC3F, ARFGAP3, ARFIP2, ARG2, ARHGAP32, ARIH2, ARL1, ARL11, ARL2, ARL2BP, ARL6IP5, ARL6IP6, ARMC1, ARMC7, ARV1, ASGR2, ASNS, ASPSCR1, ATG12, ATG13, ATG5, ATG9A, ATP11B, ATP13A1, ATP2A2, ATP5F1C, ATP5IF1, ATP5MC1, ATP5ME, ATP5MK, ATP5PB, ATP5PD, ATP5PO, ATP6V1E2, B4GALT2, B4GALT7, BABAM2, BAD, BAK1, BAMBI, BAP1, BCAP29, BCAS3, BCAT2, BCCIP, BCKDK, BCL2L1, BCL2L12, BCL2L13, BCL7B, BCL7C, BCS1L, BET1, BID, BLOC1S6, BNIP2, BNIP3, BNIP3L, BORCS5, BORCS7, BTF3, BTN2A1, BTN2A2, BUD23, BZW2, C1D, C1orf50, C8orf33, CA14, CA5B, CA8, CA9, CAB39L, CABLES1, CALCOCO1, CALD1, CAMK1D, CAMKK1, CAMKV, CAP2, CAPN3, CARHSP1, CARS1, CASP3, CASP6, CASP7, CAV1, CAV2, CAVIN2, CBR4, CBS, CC2D1B, CCDC22, CCDC28A, CCSER2, CCT6B, CD151, CD4, CD68, CD69, CD83, CD84, CD99, CD99L2, CDC42EP1, CDC42EP3, CDC42EP4, CDCA3, CDIPT, CDK2AP1, CDK5RAP1, CDKN2B, CDKN2D, CDS2, CEBPG, CERK, CERS2, CERS4, CERT1, CFAP97, CFDP1, CHCHD1, CHCHD2, CHCHD4, CHCHD5, CHCHD6, CHCHD7, CHEK2, CHIC2, CHRAC1, CHST10, CHST11, CHST12, CIAPIN1, CINP, CIRBP, CKS1B, CKS2, CLCC1, CLCN2, CLDN12, CLDN4, CLEC18C, CLEC2B, CLN3, CLN6, CLPB, CLPTM1, CLSTN3, CLTA, CLTB, CLYBL, CNIH4, CNNM3, CNOT7, CNOT9, COLGALT2, COMMD10, COMMD8, COPB2, COPE, COPS7B, COPZ1, COQ3, COQ6, COQ7, COQ8A, COX10, COX11, COX17, COX4I1, COX5A, COX5B, COX6A1, COX6B1, COX7A2L, COX7B, COX7C, CPPED1, CPSF6, CPSF7, CREM, CRIP1, CRIP2, CRIPT, CRYZL1, CSNK1G1, CSNK1G2, CSRP2, CSTF2, CSTF2T, CSTF3, CTNNBIP1, CTPS2, CTTNBP2NL, CUEDC2, CUTC, CX3CR1, CXCR2, CYB5R2, CYB5R4, CYBA, CYP19A1, CYP1A1, CYP2S1, CYP2W1, CYP4F11, CYP4F12, CYP4X1, CZIB, DAD1, DAZAP2, DBR1, DCAF10, DCAF4, DCAF8, DCPS, DCTN3, DCTN4, DCTN5, DCTN6, DCUN1D1, DDHD2, DDI2, DDX1, DDX47, DDX49, DECR2, DENND11, DENND1A, DENND1B, DENND2B, DENR, DFFA, DGCR2, DGCR8, DGLUCY, DGUOK, DHCR24, DHCR7, DHDDS, DHPS, DHRS2, DHRS3, DHRS7, DHTKD1, DHX30, DIABLO, DKC1, DLAT, DMAC2L, DMD, DNAJA3, DNAJA4, DNAJB11, DNAJB12, DNAJB2, DNAJB6, DNAJC10, DNAJC11, DNAJC12, DNAJC15, DNAJC17, DNAJC19, DNAJC4, DNPEP, DOK3, DPAGT1, DPH1, DPH2, DPH5, DPYSL5, DR1, DRAP1, DRG2, DTNB, DTYMK, DUSP12, DUSP23, DUSP3, DXO, DYNC2I2, EBAG9, EBP, ECHDC1, ECI1, ECI2, EEF1A2, EEF1B2, EEF1D, EEF2KMT, EFCAB14, EGLN1, EIF2AK1, EIF4A2, EIF4E2, EIF4EBP1, EIF4EBP2, EIF5, EIPR1, ELAC1, ELAVL2, ELAVL3, ELAVL4, ELOF1, ELOVL1, EMC1, EMC8, EMD, EML1, EML2, EML4, ENSA, ENTPD4, ENY2, EPB41L3, EPB41L5, EPHA4, EPHA7, EPHX1, EPM2A, ERI3, ERO1A, ESAM, ESYT2, ETF1, ETFA, ETFDH, ETHE1, ETNK1, EVI5L, EWSR1, EXTL3, F2RL1, FAABTP, FABP6, FADS1, FADS3, FAHD2A, FAM32A, FAM53B, FAM76A, FAM76B, FBH1, FBXL12, FBXL18, FBXL20, FBXO30, FBXO5, FBXO9, FCHO2, FDFT1, FGFRL1, FHIT, FKBP11, FKBP1A, FKBP1B, FKBP2, FKBP3, FKBP7, FLAD1, FOSL2, FSD1, FSD1L, FUNDC2, FXR2, GABARAPL1, GABARAPL2, GALE, GALK2, GALNT14, GALNT6, GALT, GATA2, GCAT, GCDH, GCLC, GDAP1, GDI1, GDPD1, GDPD5, GFPT2, GGCX, GIMAP2, GIMAP7, GJA1, GJB1, GKAP1, GLRX2, GLTP, GLUD2, GMEB1, GMFB, GMPPB, GMPR, GNA15, GNAO1, GNAZ, GNB1L, GNL2, GNPNAT1, GNPTAB, GOLM2, GOSR1, GOSR2, GPAA1, GPAM, GPBP1, GPBP1L1, GPD2, GPNMB, GPR108, GPR161, GPRASP2, GPSM3, GPX1, GRK2, GRK3, GRWD1, GSDME, GSTM1, GSTZ1, GTF2A2, GTPBP1, GTPBP3, GTPBP6, GYS1, GZMH, H1-0, H1-2, HAAO, HACL2, HAGH, HAGHL, HARS1, HAX1, HBE1, HBG1, HCCS, HCFC2, HCLS1, HDDC3, HDHD3, HERPUD1, HHEX, HIRIP3, HLA-DQB1, HM13, HMBS, HMG20A, HMGA1, HMGCL, HMGCR, HMGN1, HOMER1, HOMER3, HPCAL1, HS2ST1, HSBP1, HSD17B2, HSD17B4, HSD17B7, HSD17B8, HSDL1, HSDL2, HSPA1L, HSPBAP1, HSPBP1, HUS1, HYAL2, HYI, HYPK, IARS2, ICAM2, IDI1, IDS, IER3IP1, IFITM1, IFITM2, IFITM3, IFNGR1, IFRD2, IFT27, IL17RC, IL27RA, IMMP2L, IMPA1, IMPA2, INPP1, INPP4A, INPP4B, INSIG2, IPO11, IRF3, IRF5, ISOC1, ISOC2, ISYNA1, ITGAX, ITPA, ITPK1, JPT1, JTB, JUNB, KATNAL2, KBTBD4, KBTBD7, KCNE3, KCNK6, KCTD14, KCTD17, KDELR1, KDELR2, KDELR3, KGD4, KHDRBS3, KIAA0319L, KIAA0513, KIAA1143, KIAA1191, KIF1B, KIFAP3, KLF12, KLF4, KLHDC3, KLHDC4, KLHL12, KLHL18, KLHL20, KLHL42, KPNA4, KPTN, KYAT1, KYNU, LACTB2, LANCL1, LAPTM4A, LARP1, LARP1B, LASP1, LBR, LCMT1, LEPROTL1, LETM1, LGALS12, LHPP, LIPA, LIPT1, LMBR1, LMBRD1, LPXN, LRCH3, LRCH4, LRFN4, LRP12, LRRC20, LRRC45, LRRC8D, LRRC8E, LRRFIP1, LRSAM1, LSM1, LSM4, LSM5, LSM6, LSS, LUC7L, LYPLAL1, LYSMD2, LZIC, LZTFL1, LZTS2, MAD2L1BP, MAGEB2, MAGEC2, MANBAL, MANSC1, MAOB, MAP1LC3B, MAP2K6, MAP4, MAP4K5, MAP7, MAPK11, MAPK12, MAPK13, MAPKAPK3, MAPRE3, MAT1A, MAT2A, MBTPS1, MBTPS2, MCCC1, MCFD2, MCOLN1, MCTS1, MEA1, MEAK7, MECR, MEF2B, MEF2C, METTL1, METTL14, MGAT4B, MGLL, MGMT, MGST3, MIER1, MKNK2, MLST8, MMAB, MNS1, MOB3B, MPC1, MPDU1, MPG, MPHOSPH6, MPPED2, MPV17, MPV17L2, MPZ, MPZL1, MRI1, MRM3, MRPL10, MRPL12, MRPL13, MRPL15, MRPL16, MRPL2, MRPL27, MRPL28, MRPL32, MRPL34, MRPL37, MRPL39, MRPL4, MRPL40, MRPL42, MRPL48, MRPL49, MRPL50, MRPL51, MRPL57, MRPL58, MRPS14, MRPS18B, MRPS18C, MRPS26, MRPS27, MRPS33, MRPS5, MSI2, MSMO1, MSTO1, MT1X, MTCH1, MTCH2, MTCP1, MTFR1L, MTHFD1L, MTHFD2L, MTHFS, MTM1, MTMR9, MTRES1, MTRF1L, MTX1, MVK, MX1, MYADM, MYCBP, MYCT1, MYG1, MYL1, NAA10, NAB2, NADK, NADSYN1, NARF, NCLN, NCS1, NDFIP2, NDRG4, NDST2, NECAP1, NECAP2, NECTIN3, NEK3, NF2, NFATC2IP, NFIB, NFIC, NFS1, NIF3L1, NINJ1, NIPA1, NIPA2, NIPAL3, NIPSNAP3A, NKIRAS2, NLE1, NMD3, NME3, NME4, NME6, NMNAT1, NMNAT3, NNMT, NNT, NOL3, NOL4, NOL6, NOP56, NPEPL1, NPRL2, NRBF2, NSA2, NSDHL, NSFL1C, NT5C2, NUBP2, NUBPL, NUDC, NUDT16, NUDT2, NUDT21, NUDT3, NUDT6, NUMBL, NUP58, NUP62, NUSAP1, OAT, OCIAD1, OCIAD2, OMA1, ORMDL1, ORMDL2, OSGEP, OTUB2, OXCT1, OXR1, P3H2, P3H3, P4HA2, PAGE5, PAIP2, PAK4, PAK6, PALM, PALMD, PANK2, PANX1, PAPOLA, PAPSS1, PAPSS2, PAQR4, PARP16, PARS2, PBXIP1, PCDH1, PCK2, PCLAF, PCMTD2, PCNP, PCTP, PCYT2, PDCD4, PDCL3, PDE4D, PDE4DIP, PDE6D, PDGFRB, PDHA1, PDHB, PDHX, PDIA5, PDK2, PDK3, PDLIM1, PDLIM2, PDLIM3, PDLIM4, PDLIM5, PEA15, PEMT, PER1, PER3, PET117, PEX10, PEX11A, PEX11B, PEX11G, PEX14, PEX16, PEX19, PEX2, PEX7, PFKM, PGAP2, PHB2, PHF23, PHYHIPL, PIGK, PIGM, PIGO, PIK3CG, PIMREG, PIN4, PINX1, PIP4P1, PIP4P2, PIPOX, PISD, PITPNB, PLA2G4D, PLBD1, PLEKHB1, PLEKHF1, PLEKHJ1, PLIN3, PLK1, PLLP, PLPP3, PLS3, PLSCR3, PLSCR4, PMM1, PMM2, PMPCB, POC1A, PODXL2, POFUT1, POGLUT2, POLDIP2, POLG2, POLR1C, POLR3C, POLR3D, POLR3F, POLR3K, POM121, POMGNT1, POMT2, PORCN, PPCDC, PPIH, PPM1A, PPM1B, PPM1K, PPP1CC, PPP1R2, PPP1R8, PPP3CA, PPP3CC, PPP3R1, PPP6R3, PRCC, PRDX3, PREB, PRKCSH, PRPF3, PRPF4, PRPS1, PRPSAP1, PRTFDC1, PSD4, PSEN2, PSMB10, PSMF1, PSTPIP1, PTDSS1, PTGR3, PTMS, PTPN9, PTS, PUSL1, PXK, PXMP2, PXMP4, PYCR1, PYCR2, PYCR3, PYM1, QTRT1, QTRT2, R3HDM1, RAB23, RAB30, RAB33A, RAB37, RAB38, RAB39B, RAB3IL1, RAB3IP, RAB6B, RABAC1, RABEPK, RABGAP1L, RAD1, RAD23A, RAD23B, RAD51AP1, RAD51B, RAD51D, RAI1, RANBP3, RAPGEF5, RBBP9, RBM3, RBMS1, RCBTB1, RCL1, RCN3, RER1, RERG, RFC5, RFFL, RFK, RGS10, RHBDL2, RHOBTB1, RHPN1, RIOK1, RIOX2, RMC1, RMDN1, RND3, RNF103, RNF111, RNF113A, RNF126, RNF13, RNF141, RNF146, RNF185, RNF24, RNF25, RNF41, RNF5, RPA3, RPF2, RPGR, RPIA, RPL36AL, RPS10, RPS21, RPS27, RPS27L, RPS4Y1, RPS6KA1, RPUSD2, RRAGA, RRAGD, RRM1, RRM2, RRS1, RSBN1, RTCA, RTN1, RTN4, RTRAF, RUNX1T1, RUSC1, RWDD1, RYBP, S100A2, S100A3, SACK1F, SAE1, SAMHD1, SAMSN1, SCAMP4, SCAMP5, SCAP, SCD5, SCLY, SCNM1, SCO1, SCP2, SCRN3, SDHC, SDSL, SEC23B, SEC61A1, SEC61A2, SEC61G, SELENOT, SELPLG, SETMAR, SF1, SF3B2, SFT2D3, SFXN1, SFXN2, SFXN3, SGCE, SGTA, SGTB, SH3BP1, SH3BP5, SH3BP5L, SH3YL1, SIGIRR, SIGLEC12, SIGLEC5, SIRT2, SLC12A4, SLC12A7, SLC16A4, SLC16A7, SLC19A2, SLC19A3, SLC20A1, SLC22A15, SLC23A2, SLC25A10, SLC25A11, SLC25A15, SLC25A16, SLC25A17, SLC25A20, SLC25A22, SLC25A23, SLC25A26, SLC25A32, SLC25A36, SLC25A4, SLC25A51, SLC25A6, SLC26A1, SLC29A1, SLC29A2, SLC2A6, SLC2A9, SLC30A5, SLC30A6, SLC30A9, SLC31A1, SLC33A1, SLC35A2, SLC35A3, SLC35A5, SLC35B3, SLC35B4, SLC35C1, SLC35F2, SLC35H1, SLC37A4, SLC38A2, SLC38A5, SLC39A1, SLC39A11, SLC39A13, SLC39A14, SLC39A7, SLC39A8, SLC41A3, SLC43A1, SLC43A3, SLC52A2, SLC67A1, SLC6A6, SLC71A2, SLC7A11, SLC7A6, SLC7A6OS, SLC9A9, SLC9D1, SLCO4A1, SMAP1, SMNDC1, SMOC1, SMPD2, SMUG1, SNU13, SNX11, SNX12, SNX16, SNX5, SNX6, SNX8, SOCS2, SORBS2, SP100, SP110, SPAG7, SPATA2, SPCS1, SPG7, SPHK1, SPHK2, SPIN1, SPRY2, SQLE, SQOR, SRP19, SRP9, SRPK2, SRSF1, SSBP2, SSBP3, SSR3, SSX2IP, ST8SIA4, STARD3, STARD3NL, STIP1, STK16, STK33, STK4, STMN3, STOML2, STRIP2, STX10, STX8, STYX, SUMF2, SUN1, SURF2, SURF6, SWAP70, SYNGR1, SYNJ2BP, SYTL4, TAF1C, TAF7, TAFAZZIN, TAGLN, TAGLN3, TBC1D20, TBC1D22A, TBCA, TBCC, TBL3, TBXAS1, TCEA2, TCEAL3, TCEAL4, TECR, TENT5C, TES, TFG, TGDS, TGOLN2, THADA, THNSL1, THOC3, THOP1, THTPA, THUMPD1, THUMPD2, THUMPD3, TIA1, TIFA, TIMM10B, TIMM17A, TIMM17B, TIMM22, TIMM44, TIMM8A, TIMM9, TIPRL, TK1, TLK1, TM2D2, TM2D3, TM4SF1, TM4SF18, TM6SF1, TM9SF1, TMCO1, TMED1, TMED10, TMED3, TMED5, TMED7, TMEM11, TMEM14B, TMEM14C, TMEM18, TMEM237, TMEM33, TMEM38B, TMEM41A, TMEM43, TMEM45A, TMEM45B, TMEM50A, TMEM51, TMEM65, TMEM9, TMOD1, TMX2, TNFAIP1, TNFAIP8, TNFRSF10B, TNFRSF12A, TNK2, TOE1, TOMM22, TOMM7, TOR1AIP1, TOX, TPD52, TPD52L1, TPD52L2, TPM1, TPMT, TPRA1, TPST1, TPST2, TPX2, TRAF4, TRAFD1, TRAM2, TRAPPC3, TRAPPC4, TRAPPC9, TREX1, TRIM26, TRIM29, TRIM32, TRIM44, TRIP13, TRIP6, TRMT1, TRMT112, TRPT1, TRPV2, TRUB1, TSC22D1, TSC22D4, TSNAX, TSPAN14, TSPAN15, TSPAN31, TSPAN4, TSPAN5, TSPAN7, TTC19, TTC4, TTL, TTYH1, TUBE1, TUSC3, TVP23C, TXN2, TXNDC11, TXNDC12, TXNL4A, TXNRD2, UAP1, UBE2A, UBE2B, UBE2D4, UBE2E3, UBE2H, UBE2L6, UBE2R2, UBE2S, UBE2W, UBE3C, UBL7, UBQLN4, UCHL3, UCK1, UFD1, UFM1, UGCG, UGGT2, UMPS, UQCR10, UQCRB, UQCRC1, UQCRC2, UQCRH, UROD, UROS, USHBP1, USP10, USP12, USP25, USP45, USP5, UTP15, UTP4, UXT, VAC14, VAPA, VAPB, VARS1, VDAC2, VGLL4, VKORC1, VMP1, VPS11, VPS29, VSNL1, VTI1A, WBP11, WBP2, WDR20, WDR24, WDR37, WDR4, WDR44, WDR45, WDR45B, WDR46, WDR47, WDR74, WDR83, WRAP53, WRAP73, XK, XPO7, XRCC3, YBX3, YIF1A, YIF1B, YIPF1, YIPF3, YIPF5, YIPF6, YKT6, YRDC, YTHDF2, ZBTB24, ZBTB7B, ZC3H10, ZC3H8, ZCCHC9, ZDHHC16, ZDHHC3, ZDHHC4, ZDHHC5, ZDHHC6, ZDHHC8, ZDHHC9, ZFAND2B, ZFTRAF1, ZFYVE27, ZFYVE9, ZMYM1, ZNF174, ZNF202, ZNF207, ZNF22, ZNF24, ZNF503, ZNF511, ZNF580, ZNF593, ZNF614, ZNF622, ZNF638, ZNF672, ZNF706, ZYG11B, ZYX
